Paper: PMC12407381
Gene lists read by software from the paper's tables and supplementary files (Rummagene). Names were converted to human gene symbols, whatever the organism studied; row order is not kept.

Column: ADVS-12-e12073-s005.xlsx-Our_gene_list-Unnamed_1; ADVS-12-e12073-s004.xlsx-Sheet1-Unnamed_4
Genes (457): CTCF, KRAS, CHSY1, FGF5, RAF1, SUFU, SMOC1, KAT6A, TFAP2B, RAI1, NSDHL, B9D2, TTC21B, FAM111A, RIC1, TBX4, SMC1A, POLR1B, WNT5B, OTX2, B4GALT7, DUSP22, ARHGAP29, RAPSN, RARB, MKS1, NUDT6, ARHGAP31, ZMPSTE24, SUMO1, DLG1, FOXP2, BMPR2, COL9A2, STAC3, APC, FZD3, CHRNA7, MEGF10, DNMT3B, POLR1C, B3GAT3, GLI1, TRAPPC9, NEB, FGF23, SP8, FGF8, FGFR3, SIX5, STXBP1, RPL11, COLEC11, CDH1, WNT5A, KDM6A, WNT2, FZD4, ESCO2, B3GALT6, CTNND1, KIF22, HSPG2, ESRP2, PTCH1, FLNA, CHRND, FOXC2, AKT2, TBX22, ZBTB24, ZEB2, SRCAP, TBX1, RBPJ, RIMS3, EBP, CFDP1, NEDD4L, PIK3R2, RPGRIP1L, PTPRS, WNT10B, PIK3CD, ALX1, CHRD, CEP290, DVL2, WNT10A, OFD1, FGFR4, FGF4, PGM1, CDH19, FTO, GDF6, NSMF, HS6ST1, SMCHD1, LMNA, GLI3, XYLT1, POLR1A, RPL26, KIF7, ABCA12, ZIC2, TGFB2, DIS3L2, GPC3, ANOS1, IFT140, MIB1, TRIM37, AMER1, GSK3A, CHRNG, COL9A3, ROR2, DLX4, TCF7L2, EIF4A3, FZD8, TMEM67, AMELX, ACVR1B, PLCB4, SMO, GMPPB, WDPCP, PIEZO2, BMP3, CC2D2A, COLEC10, FGFR1, ADH7, CFAP57, SKI, PIGA, EMG1, GSK3B, LRP5, FANCL, PIK3CG, PTCH2, CDC45, SPRY4, ISM1, BMP8B, CLPTM1, FGF6, AHDC1, UGT1A9, STAG2, BCOR, ACTB, TCF7, CKAP2L, SATB2, JAG2, WDR19, AXIN2, FGF11, DDX3X, KIAA0586, IFT88, PHGDH, BOC, COL2A1, TGFBR1, SMAD7, EVC, PQBP1, SOX2, PTDSS1, AXIN1, MASP1, UFD1, AKT1, DAB1, FST, SMG9, GNAI3, KLHL41, MUSK, BMP6, FOXE1, PIGO, DAG1, CDKN1C, ORC1, WNT3A, B3GLCT, FRAS1, ACSS2, LRP8, BMP8A, PIBF1, SIX1, SNAP29, EDN1, PSAT1, EVC2, GRHL3, TCF7L1, FZD1, MED25, SLC26A2, EOGT, STAT3, RPL5, PARN, WNT2B, RSPO2, HRAS, INTS1, SIX3, KLF4, GATA6, TGDS, EIF2S3, PLEKHA7, EFTUD2, ASXL1, FBXO11, SMAD6, CLPTM1L, DYNC2H1, WNT1, TGIF1, SMAD1, BMPER, GLI2, CHST14, ATR, IL1B, DVL3, DYNC2LI1, WNT9A, SCARF2, SLC10A7, SEMA3E, PGAP2, DDX59, MAP2K7, PTHLH, ACBD5, PHF8, FZD7, DENND4B, GATA3, SMAD3, ACTG1, NOTCH2, FGF13, ALG9, FLNB, WNT8B, RAD21, TGFB3, ACVR2B, ACACB, WNT8A, BMP4, FZD6, TCTN2, MAGEL2, SHH, FZD2, PIK3CB, PGAP3, PRICKLE1, TXNRD2, GAB1, METTL23, SEC23A, IFT80, CTNNB1, SMAD2, SOS1, EPG5, PRKACB, MEOX1, NECTIN2, MN1, DHCR7, LRP6, SPOP, RPS19, DOCK6, PORCN, MSX2, IRF6, THBS1, KAT6B, PTPN11, EFNB1, HAAO, KATNIP, POMT1, AKT3, SOX9, KMT2D, IFT52, FZD5, SLC35D1, PRRX1, G6PC3, NIPBL, RPS23, CHRNA1, POMT2, DONSON, NBN, SON, TBX10, TWIST1, LHX8, DLL4, BTRC, BMP7, RPS26, NAA10, CHD7, DYNC2I1, INPPL1, GRIP1, KANSL1, FGF18, WASHC5, ALX3, NUP107, STIL, HYLS1, NUP188, IGF1R, SNTG1, FGF3, PRKACA, BMP2, PIGN, RYR1, TAPT1, TBX15, FGF22, TMCO1, PRKCA, MBTPS2, PLCG1, ARID5B, NBAS, FGFR2, MED13L, FGFRL1, DHCR24, DHODH, ANKRD11, IGF2, WNT9B, C2CD3, WNT4, FAM20C, LMX1B, TGFB1, HOXA2, HYAL2, RBM10, PEX2, GPC6, ATN1, FLRT3, KDM1A, NFASC, STAMBP, FGF10, FBLN1, FGF14, CADPS, DEAF1, SALL4, NXN, CENPF, CEP120, DVL1, PHIP, FGF12, BUB1B, TCTN3, BMPR1B, TRRAP, ZSWIM6, TELO2, PLEKHA5, LTBP1, DCN, TP63, SMPD4, PPP1R21, COL9A1, ACVR1C, MAP3K7, FAM149B1, COG1, COG5, TGFBR2, PAX7, CHN2, NEK1, TCOF1, HHIP, GMNN, IFT172, MYH3, WDR11, PDGFRA, ARCN1, USP9X, CDON, WDR35, COL11A1, PEX7, CRYZ, MEIS2, SMAD4, PREPL, ECEL1, EDNRA, CASK, MED12, SMC3, DYNC2I2, SF3B4, RIPK4, CNOT2, NODAL, FZD9, TBX2, FREM2, YAP1, ATRX, INTU, FGF20, RUNX2, SPECC1L, PAX3, FGF17, GJA1, CPLANE1, IFT57, EARS2, LEF1, PHYH, FZD10, WNT7B, BMP5, NOTCH1, SHROOM3

Column: ADVS-12-e12073-s005.xlsx-418_OFC_genes-418_OFC_gene_list_published_in_Genet_in_Medicine_2023
Genes (418): FREM2, SF3B4, IL1B, KDM1A, PIGN, TCTN3, YWHAE, ASXL1, PIEZO2, NFASC, SUMO1, KIFBP, MAGEL2, CASK, DYNC2I2, TGFB1, BMP4, CILK1, EMG1, HAAO, SMAD3, TRRAP, EBP, USP9X, COG1, HYAL2, CEP120, WASHC5, TSR2, CDH19, AMER1, TMEM216, NUP188, IGF2, KANSL1, SHROOM3, SOX2, STXBP1, GRIP1, KATNIP, PLEKHA5, NEK1, SNTG1, COL11A1, PGAP2, C2CD3, GNB1, RPS26, UBB, CEP290, POLR1B, POMT1, ATRX, CADPS, TXNL4A, ANKRD11, ECEL1, KIF7, KIF22, POLR1D, DVL3, PIGO, GMNN, HOXA2, FGFR3, TBX1, PRICKLE1, RPS19, PAX7, PTDSS1, FGF10, INPPL1, CC2D2A, IRF6, KCNJ2, G6PC3, INTU, KLF4, RBM10, ALX3, PTCH2, ATN1, BPNT2, PIGL, ANOS1, RIPK4, AHDC1, HDAC8, WDR35, CENPF, KLHL41, TBX2, SIX1, DUSP22, MEGF10, PTPN11, DLX4, ROR2, B3GLCT, ZEB2, KMT2D, EVC, SMPD4, GMPPB, TTC21B, PTPRS, PIBF1, SELENOI, CHRNA1, TBX10, LMNA, FLNB, PIGA, RPGRIP1L, EFTUD2, EDNRA, TXNRD2, DNMT3B, CHRND, OFD1, B9D2, RPL11, DHODH, ACACB, DENND4B, ACTC1, FAM20C, SP8, ACSS2, EPG5, CDH1, COL9A3, TBX22, PRRX1, GPC3, PTHLH, SMO, AMMECR1, CKAP2L, ZIC2, SNRPB, POLR1C, RPL5, PHF8, MYH3, RPS28, RYR1, IFT140, CNOT2, NUP107, TWIST1, FGFR2, JAG2, POMT2, DYNC2H1, WDR11, MKS1, RARB, DHCR7, TMCO1, SPECC1L, FZD2, TGFB2, GLI3, PTCH1, PLCB4, RBPJ, GJA1, DLG1, SMAD4, RUNX2, ZSWIM6, TBX4, PGAP3, SATB2, ISM1, PAX3, NEDD4L, PORCN, EOGT, YAP1, METTL23, MED12, CHN2, PEX7, BMPER, UFD1, MID1, PIGV, TMEM67, FANCL, STAC3, CFAP57, AMELX, BUB1B, NEB, GREM1, PGM1, WNT3, MYMK, SIX5, GATA3, FOXE1, MSX2, SMC1A, B3GAT3, CHD7, CPLANE1, CLPTM1, KIAA0586, PPP1R21, FZD6, DDX59, PHYH, ARHGAP31, ACTG1, SON, CHSY1, VAX1, FGFR1, MED25, TGIF1, ZMPSTE24, MASP1, DYNC2LI1, NOTCH1, TBX15, IL1RN, RBM8A, TGFBR1, SIX3, XYLT1, PPP3CA, MED13L, PHGDH, LHX8, PSAT1, NSDHL, RYK, WDPCP, MBTPS2, NIPBL, CTCF, COG5, COL9A2, FRAS1, ARID5B, LMX1B, UQCC2, SMAD2, CDC45, CBFB, IFT80, MAPRE2, NSMF, SCARF2, GPC6, TELO2, TGFBR2, B4GALT7, SMG9, MSX1, RSPO2, GATA6, ATR, ARCN1, HS6ST1, PEX2, GDF6, HNRNPK, KAT6A, FGF17, RAPSN, ARHGAP29, FGF9, GNAI3, NAA10, CLPTM1L, SUFU, NECTIN2, MEIS2, NXN, STIL, FBXO11, SNAP29, BCOR, PLEKHA7, CDKN1C, SPOP, FGD1, TRAPPC9, TCOF1, INTS1, TUBB, CHRNG, SLC26A2, DLL4, PIK3R2, GRHL3, NECTIN1, ACBD5, CHST14, COL2A1, LRP8, RIC1, FAM111A, RPS23, ZIC3, UGT1A9, SRCAP, MEOX1, EYA1, TAPT1, HYLS1, ESCO2, STAG2, SMOC1, DHCR24, ERCC5, MUSK, SLC35D1, DDX3X, TWIST2, FOXC2, ZBTB24, B3GALT6, EVC2, DONSON, FLNA, FAM149B1, EIF4A3, SEC23A, NBAS, ABCA12, EIF2S3, EFNB1, ACTB, TP63, KAT6B, MN1, SALL4, GLI2, FOXP2, KDM6A, CFDP1, CDON, NOTCH2, DAB1, MAP3K7, CHRNA7, EDN1, SEPTIN9, ALX1, WNT5A, RAI1, RPL26, IGF1R, SMC3, DOCK6, NUDT6, DIS3L2, DYNC2I1, COL9A1, TFAP2A, SKI, RIMS3, IFT88, POLR1A, COLEC10, TFAP2B, SOX9, TGDS, NBN, EARS2, IFT57, SMS, ZC4H2, FGF8, SLC10A7, PQBP1, TCTN2, FBLN1, DVL1, ESRP2, SPRY4, PAX9, IFT172, IFT52, PREPL, RAD21, CRYZ, CTNND1, PHIP, PDGFC, WNT4, COLEC11, MIB1, TRIM37, STRA6, KRAS, RPS17, TGFB3, PDGFRA, DEAF1, ADH7, ORC1, ALG9, SHH, BMP2, COL11A2, SEMA3E, OTX2, SMCHD1, STAMBP, WDR19, WNT7A, FTO, FLRT3

Column: ADVS-12-e12073-s005.xlsx-OFC_related_signaling_genes-154_OFC-related_signlaing_pathway_genes
Genes (35): BMP8A, NODAL, THBS1, BMP2, ACVR2B, SMAD3, BMP4, TGFB3, ACVR1B, BMP6, BMP8B, SMAD7, PARN, ACVR2A, TGFBR1, NOG, SMAD2, DCN, SMAD6, TGFB1, TGFB2, SMAD4, ACVR1C, BMPR1A, SMAD9, BMP5, LTBP1, TGFBR2, CHRD, SMAD1, BMPR2, FST, BMP3, BMP7, SMAD5

Column: ADVS-12-e12073-s005.xlsx-OFC_related_signaling_genes-Unnamed_1
Genes (49): FGF18, MAP2K7, FGF12, FGF9, GRB2, HSPG2, FGFR1, SOS1, GAB1, FGF13, STAT3, PIK3CB, PIK3CG, FGF14, HRAS, PIK3CA, FGF2, PTPN11, DAG1, FGFR4, FGF23, FGF19, FGF20, FGF5, FGF21, AKT2, RAF1, AKT3, FGF10, FGFRL1, FGF11, FGF6, FGF4, AKT1, FGFR2, FGF17, NRAS, FGFR3, PLCG1, FGF8, FGF3, FRS2, FGF22, FGF16, PIK3CD, FGF7, MAPK1, FGF1, PRKCA

Column: ADVS-12-e12073-s005.xlsx-OFC_related_signaling_genes-Unnamed_2
Genes (18): PRKACG, BOC, HHIP, GLI3, CDON, SHH, SMO, GLI1, GLI2, PTCH2, GAS1, PTCH1, BTRC, KIF7, CSNK1A1, SUFU, PRKACB, PRKACA

Column: ADVS-12-e12073-s005.xlsx-OFC_related_signaling_genes-Unnamed_3
Genes (46): DVL1, WNT9A, WNT10B, FZD1, TCF7L2, TCF7L1, WNT2, CTNNB1, WNT7A, DVL3, WNT11, AXIN1, TCF7, WNT7B, APC, FZD8, FZD6, CSNK2B, WNT10A, WNT5A, FZD9, WNT9B, FZD10, FZD5, FZD3, GSK3B, WNT2B, WNT8B, WNT8A, WNT3A, LEF1, WNT4, WNT5B, FZD4, FZD2, WNT3, FZD7, WNT6, LRP5, DVL2, AXIN2, WNT16, GSK3A, CSNK1E, LRP6, WNT1

Column: ADVS-12-e12073-s006.xlsx-Sheet1-Unnamed_4
Genes (79): TCF7, GLI1, SHH, FZD5, FGF22, WNT4, FGFR4, LTBP1, SOS1, KIF7, PTCH2, DVL3, FGFR3, PIK3CD, LRP6, WNT9B, WNT5B, BMP2, FGF5, SMAD7, BOC, FGF3, FST, HSPG2, CTNNB1, FZD1, WNT2B, PIK3CB, BMP8A, BTRC, TGFB3, WNT1, DVL1, SMAD6, FGF8, AKT3, BMP8B, PLCG1, FZD9, AKT2, GLI2, FZD2, FGF13, FGF14, THBS1, DAG1, FGFR2, SMAD3, WNT10A, MAP2K7, LRP5, TCF7L2, FZD6, TGFB2, ACVR1B, WNT8A, STAT3, GLI3, APC, WNT10B, FGF10, BMPR2, SMO, PTCH1, BMP3, WNT9A, SMAD2, AXIN2, FZD4, TGFBR2, FGF11, WNT8B, FGFRL1, GSK3A, PTPN11, FZD3, FGFR1, SMAD4, PIK3CG
